Paper: PMC3715587
Source: Rummagene, which extracts columns of genes from supplementary tables. Genes are given as human symbols even where the study used another organism, and not in the table's order.

Column: v1.xml-Table_1-Genotype
Genes (6): SDHD, SDHB, VHL, MAX, SDHAF2, NF1
